Source: Rummagene, which extracts columns of genes from supplementary tables. Genes are given as human symbols even where the study used another organism, and not in the table's order.

Genes (58): ACBD4, ACBD5, ANXA1, ANXA6, APOO, ATG14, BCAP31, CD99, CERT1, CHMP1B, CORO1C, DNM2, EGFR, ESYT1, ESYT2, FIS1, GSK3B, HSPA9, INF2, IST1, ITPR1, ITPR3, MFF, MFN1, MFN2, MOSPD2, MTX1, MTX2, NPC1, OPA1, ORAI1, OSBPL5, OSBPL8, PACS2, PDZD8, PITPNM2, PTPN1, RAB7A, RAB9A, RHOT1, RHOT2, RRBP1, RTN3, SAMM50, STARD3, STARD3NL, STIM1, STIMATE, STX17, SYNJ2BP, TBC1D15, TMCC1, VAMP8, VAPA, VAPB, VDAC1, VDAC2, VDAC3
Column: 41467_2022_32488_MOESM13_ESM.xlsx-Figure_1C-Figure_1C_MCS-PRM_measurements_during_virus_infections_Log2_scale_See_Tables_S3-6_for_more_detailed_data

Genes (59): ACBD4, ACBD5, ANXA1, ANXA6, APOO, ATG14, BCAP31, CD99, CERT1, CHMP1B, CORO1C, DNM2, EGFR, ESYT1, ESYT2, FIS1, GSK3B, HSPA9, INF2, IST1, ITPR1, ITPR3, MFF, MFN1, MFN2, MOSPD2, MTX1, MTX2, NPC1, OPA1, OSBPL5, OSBPL8, PACS2, PDZD8, PITPNM2, PTPN1, RAB7A, RAB9A, RHOT1, RHOT2, RMDN2, RRBP1, RTN3, SAMM50, STARD3, STARD3NL, STIM1, STIMATE, STX17, SYNJ2BP, TBC1D15, TMCC1, VAPA, VAPB, VDAC1, VDAC2, VDAC3, VMP1, WDR44
Column: 41467_2022_32488_MOESM13_ESM.xlsx-Figure_S6C-Unnamed_1

Genes (50): ACBD4, ACBD5, ANXA1, ANXA6, APOO, BCAP31, CD99, DNM1L, DNM2, EGFR, ESYT1, ESYT2, F8, FIS1, GSK3B, HSPA9, INF2, IST1, ITPR1, ITPR3, MFF, MFN1, MFN2, MOSPD2, MTX1, MTX2, NPC1, OPA1, PACS2, PDZD8, RAB7A, RAB9A, RHOT1, RHOT2, RMDN3, RRBP1, RTN3, SAMM50, SH2D3A, SPAST, STIM1, STX17, TMCC1, VAMP8, VAPA, VAPB, VDAC1, VDAC2, VDAC3, VMP1
Column: 41467_2022_32488_MOESM4_ESM.xlsx-TableS2-Unnamed_1
Caption: to quantify via traditional MS methods, such as data-dependent acquisition (DDA) approaches (Supplementary Fig. **1**)  Supplementary Data 1

Genes (123): AARS2, AASS, ACAD9, ACADM, ACADS, ACAT1, ALDH18A1, ALDH1L2, ALDH6A1, ARMC10, ATAD3A, ATAD3B, ATP5F1B, ATP5IF1, BAD, BCL2L13, BNIP3L, CCDC90B, CCM2, CCR7, CHCHD2, COA3, COQ8B, COX20, COX5B, COX7A2L, CPOX, CS, CYCS, DAP3, DEPTOR, DHODH, DIABLO, ECHS1, ECI1, ECI2, EFEMP1, EIF4E2, ERAL1, ETFA, ETFB, ETHE1, FAHD1, FAM162A, FASTKD4, FDX1, FDXR, FH, GFER, GRPEL2, GRSF1, GTPBP8, HADHA, HCCS, HEATR1, HIBCH, HINT2, HKDC1, HSDL2, HSPD1, IARS2, IDH3A, IDH3B, IMMP1L, KGD4, L2HGDH, LONP1, LRPPRC, MALSU1, MAOA, MAVS, MCCC2, MCL1, MDH2, MIPEP, MPC1, MRPL10, MTFR1, MTHFD1L, MTIF2, MYO19, NDUFAF2, NDUFB6, NDUFB8, NDUFV3, NGRN, OCIAD2, OGDH, OXCT1, PC, PCK2, PHB2, PMPCA, PMPCB, PNKD, PTCD3, PTPMT1, SDHA, SFXN1, SFXN3, SLC25A24, SLC25A31, SUCLA2, TACO1, TEFM, TFAM, TFB2M, TIMM10, TIMM17A, TIMM44, TIMMDC1, TMEM71, TNRC18, TOMM20, TOMM22, TOMM40, TOMM70, TRAP1, TTC19, TUFM, TXN2, UQCRC2, UQCRQ
Column: 41467_2022_32488_MOESM6_ESM.xlsx-S3A_Localization_GO_Markers-Unnamed_2
Caption: 2-to-5-fold (Fig. 1C). In contrast, influenza downregulates many MCS proteins by approximately 2-fold, and HCoV-OC4**3**  Supplementary Data 3

Genes (15): ABCD3, ACAA1, AGPS, ECI2, FAR1, GSTK1, HSD17B4, PECR, PEX1, PEX13, PEX14, PEX19, PEX3, SCP2, SLC25A17
Column: 41467_2022_32488_MOESM6_ESM.xlsx-S3A_Localization_GO_Markers-Unnamed_4; 41467_2022_32488_MOESM6_ESM.xlsx-TableS3C_HSV-1-Comparisons-Unnamed_24
Caption: 2-to-5-fold (Fig. 1C). In contrast, influenza downregulates many MCS proteins by approximately 2-fold, and HCoV-OC4**3**  Supplementary Data 3

Genes (7): ANKFY1, CLTA, CLTC, HGS, RAB5C, SNX1, VPS26A
Column: 41467_2022_32488_MOESM6_ESM.xlsx-S3A_Localization_GO_Markers-Unnamed_6; 41467_2022_32488_MOESM6_ESM.xlsx-TableS3C_HSV-1-Comparisons-Unnamed_30; 41467_2022_32488_MOESM6_ESM.xlsx-TableS3D_InflA-Comparisons-Unnamed_34; 41467_2022_32488_MOESM6_ESM.xlsx-TableS3E_OC43-Comparisons-Unnamed_25
Caption: 2-to-5-fold (Fig. 1C). In contrast, influenza downregulates many MCS proteins by approximately 2-fold, and HCoV-OC4**3**  Supplementary Data 3

Genes (17): CLTA, CLTC, GRN, HGS, KICS2, RPS6KC1, RPTOR, SNX1, SNX2, SNX6, STX7, TFRC, TMEM106B, TMEM192, VPS26A, VPS35, VPS36
Column: 41467_2022_32488_MOESM6_ESM.xlsx-S3A_Localization_GO_Markers-Unnamed_8
Caption: 2-to-5-fold (Fig. 1C). In contrast, influenza downregulates many MCS proteins by approximately 2-fold, and HCoV-OC4**3**  Supplementary Data 3

Genes (71): AHSG, AKAP9, ALB, APBA2, ARFGEF1, B2M, B4GALT1, BSDC1, CAND1, CCNI, CD36, CDH15, COG3, COG5, COPB1, COPE, DRAM2, EBAG9, ESCO2, FAM114A1, FAM241A, FAM3C, GCC1, GCC2, GDF15, GGA2, GOLGA1, GOLGA2, GOLGA3, GOLGB1, GOLIM4, GOLM1, GOLM2, GOPC, GORAB, GORASP2, IGF2R, ITM2B, JAM3, LAX1, MALRD1, MAN1A2, NPY, NSG2, PDXDC1, PLEKHA3, PSMG1, QSOX2, RHBDD2, S100A3, SCLY, SLC29A3, SLC30A6, SLC35E1, SLC38A10, SPP1, STX12, STX6, SYAP1, TBC1D23, TGOLN2, TJAP1, TMEM165, TRIP11, USO1, VGF, VPS54, VTI1B, YIPF3, ZFPL1, ZNF622
Column: 41467_2022_32488_MOESM6_ESM.xlsx-S3A_Localization_GO_Markers-Unnamed_10
Caption: 2-to-5-fold (Fig. 1C). In contrast, influenza downregulates many MCS proteins by approximately 2-fold, and HCoV-OC4**3**  Supplementary Data 3

Genes (121): ABCG2, ADD1, AFDN, AHNAK, AHNAK2, AKAP12, ANKRA2, ANXA3, APBB1IP, ARHGAP19, ARVCF, ATP23, B2M, BAG3, BAIAP2, BAIAP2L1, BASP1, C1orf116, CALD1, CAST, CAVIN2, CCDC124, CCDC93, CD84, CDH15, CDV3, CELSR1, CEP162, CEP295, CFAP157, CHIC2, CRYAB, CSDE1, CSPG4, CTNNA1, CTNNB1, CTNND1, CXADR, CXCR2, DAB2, DNAJB4, DSC3, EEF2, EHBP1, EIF5, ENAH, ENO1, EPB41L2, EPB41L3, EPB41L5, ERBB2, EZR, FASN, FLNA, FYN, GAP43, GAPVD1, GPRC5A, HARBI1, HIF1A, HSPB1, JPT2, KIF21A, KLC2, LAX1, LIMA1, MAP2K1, MAP4, MAPK8IP1, MISP, MSN, MYH11, MYO1B, MYO1C, NAP1L2, NCAM1, NCK1, NCKIPSD, NCOA1, NCS1, NF2, NIBAN2, NID2, NKTR, NSFL1C, PAG1, PAIP1, PALM, PANX1, PCDH7, PDAP1, PHGDH, PIGN, PLIN4, PPP6R3, PRKCA, RAB23, RCCD1, ROBO1, S100A3, S100A4, S100A6, SCIN, SCRIB, SIPA1L1, SLC16A1, SLC1A5, SLC2A1, SLC2A12, SNX9, SOD1, STOM, STX4, TBC1D10A, TJP2, TMEM63B, TRAT1, VIL1, XPC, ZBTB33, ZDHHC22
Column: 41467_2022_32488_MOESM6_ESM.xlsx-S3A_Localization_GO_Markers-Unnamed_12
Caption: 2-to-5-fold (Fig. 1C). In contrast, influenza downregulates many MCS proteins by approximately 2-fold, and HCoV-OC4**3**  Supplementary Data 3

Genes (16): FAF2, HILPDA, HSD17B11, HSD3B7, LPCAT1, LPCAT2, NSDHL, PLIN2, PLIN3, PLIN4, PLIN5, PNPLA2, RDH10, SET, SETSIP, TMT1A
Column: 41467_2022_32488_MOESM6_ESM.xlsx-S3A_Localization_GO_Markers-Unnamed_14
Caption: 2-to-5-fold (Fig. 1C). In contrast, influenza downregulates many MCS proteins by approximately 2-fold, and HCoV-OC4**3**  Supplementary Data 3

Genes (347): AAMP, ABCE1, ABCF1, ABCF2, ADSL, AHNAK, AHNAK2, AIMP1, AKAP12, AKR1C1, ALDH1A1, ALDH1L1, ALDH3A1, ALG2, AMPD2, ANKRD11, ANKRD34A, ANKRD45, AP1G1, AP5S1, APBB1IP, APEH, ARFGEF1, ARHGEF1, ARHGEF18, ARMC6, ASMTL, ASNS, ATPAF2, ATXN2, ATXN2L, B2M, BABAM1, BAG3, BAG6, BAIAP2, BAIAP2L1, BAP1, BBX, BIRC7, BRD7, C1orf116, CACYBP, CALB2, CALCOCO1, CAND1, CAPRIN1, CARS1, CASP8, CAST, CAVIN2, CCDC124, CCDC43, CCNA2, CCNB1, CCNB2, CDAN1, CDC20, CDKN3, CDV3, CENPM, CEP162, CEP295, CFAP157, CIAO2A, CNN3, COPB1, CRTC3, CRYAB, CSDE1, CSE1L, CUEDC2, CYB5A, DARS1, DAZAP1, DCDC2, DDI2, DDO, DIS3, DNAJB4, DNM1L, DOCK3, DOCK5, DUS2, DUSP6, ECT2, EEF2, EFCAB13, EHBP1, EIF2AK2, EIF2B5, EIF2S1, EIF3G, EIF4B, EIF4G1, EIF4G2, EIF5, ELP3, ENAH, ENO1, EPHX2, EPRS1, EPS15, ERAL1, ESD, FAM114A1, FAM120A, FAM131B, FASN, FAU, FBXO32, FCHO1, FKBP4, FLII, FLNA, FMR1, FXR1, FYN, G3BP2, G6PD, GAPVD1, GCN1, GEMIN5, GFER, GIGYF2, GLI1, GLT1D1, GMIP, GORAB, GPS1, GSDME, GSPT2, HARBI1, HARS1, HMMR, HNF4G, HSP90AA1, HSPB1, HSPH1, HUWE1, IDO1, IFIT1, IGF2BP2, IKBKG, IRF2, IRF6, JPT2, KAT2B, KCMF1, KIAA0753, KIF21A, KIF5B, KLC2, KLHDC8B, KLHL7, KPNA1, KPNB1, LARP4, LARP4B, LAX1, LIMA1, LPP, LRCH3, LSAMP, LTN1, LTV1, MAGED2, MAP1B, MAP2K1, MAP4, MAPRE1, MASP1, MCMBP, MCTP2, MIOS, MOCS1, MTHFD1, MYH11, MYO19, MYO1F, NAA16, NAP1L2, NCAM1, NCF4, NCK1, NCOA1, NCOR1, NECAB1, NEDD8, NF2, NFKBIA, NIBAN2, NKTR, NME1, NR3C1, NSFL1C, NTMT1, NUDC, OLA1, OPTN, ORAI1, OXSR1, PABPC4, PAIP1, PCBD1, PDAP1, PDCL3, PFDN2, PGGHG, PHGDH, PIGN, PIN1, PKM, PLCG1, PLIN4, PLPBP, PPIL4, PPP1R13L, PPP3CA, PPP6R1, PPP6R3, PRKCA, PRKCD, PRMT2IP, PROX1, PRRC2C, PSAPL1, PSAT1, PSMB7, PSMC1, PSMD3, PSMF1, PSMG1, PTPA, PUM1, PUM2, PXN, RAB23, RABGAP1, RAD23A, RANBP1, RANGAP1, RARS1, RBM18, RBM24, RBMS1, RCCD1, RCOR3, RDH14, RELA, RIPK2, RNASEH2A, RNF169, RNH1, RP9, RPAP3, RPL10, RPL13, RPL19, RPL24, RPL27A, RPN1, RPS16, RPS23, RPS24, RPS26, RPS3A, RPS6, RPS8, RRM2B, RUSC1, S100A3, S100A6, SAE1, SAMD4B, SERBP1, SERGEF, SH2D4A, SH3GL1, SHB, SHC1, SLAIN2, SND1, SNX17, SNX9, SOD1, SPAG9, SPATA13, SPATS2, SPATS2L, SPC25, SQSTM1, ST13, STAC3, STAT1, STAT5A, STAU1, STRAP, STXBP2, STXBP5, SYNPO2L, TAB1, TACC3, TBC1D2B, TCL1A, TES, THUMPD3, TKTL1, TNIP2, TP53BP2, TRAF2, TRIM11, TSC1, TSC2, TTC1, TUBD1, TXN, TXNDC9, TXNL1, TXNRD3, UBA5, UBA6, UBQLN2, UPF3B, USH1C, VARS1, VCP, WARS1, WDR26, WRAP53, XPNPEP1, XPO1, XPOT, YARS1, YBX1, YTHDF2, ZBTB33, ZC3H15, ZC3H4, ZC3HAV1, ZC3HAV1L, ZCCHC7, ZFYVE16, ZFYVE9, ZNF34, ZNF500, ZNF622
Column: 41467_2022_32488_MOESM6_ESM.xlsx-S3A_Localization_GO_Markers-Unnamed_16
Caption: 2-to-5-fold (Fig. 1C). In contrast, influenza downregulates many MCS proteins by approximately 2-fold, and HCoV-OC4**3**  Supplementary Data 3

Genes (791): ABCA6, ABHD16B, ABL1, ACTL6A, ADAR, ADD1, ADI1, ADPRS, AEBP2, AHDC1, AK9, ALKBH2, ALKBH3, ANAPC11, ANAPC2, ANKRA2, ANKRD11, ANKRD61, ANKRD7, ANLN, ANP32A, ANP32B, ANP32D, ANP32E, AP5S1, AQR, ARFGEF1, ARGLU1, ARID1A, ARID5A, ARIH2, ASF1A, ASXL2, ATAD2, ATF1, ATF2, ATF7IP, ATG16L2, ATG2B, ATM, ATN1, ATXN1L, AURKB, BABAM1, BAG6, BAP1, BATF, BBX, BCL9L, BCOR, BDP1, BHLHE41, BIRC7, BMS1, BNC1, BOD1L1, BOP1, BPTF, BRD4, BRD7, BRD9, BUD13, BYSL, C11orf71, C19orf47, C1orf174, C1orf52, C2orf42, C9orf78, CACYBP, CAMTA2, CAND1, CAPG, CARM1, CBFA2T3, CBX4, CBX5, CBX8, CCAR2, CCDC174, CCDC86, CCNA2, CCND2, CCNDBP1, CCNE1, CCNK, CCNT1, CDC20, CDC27, CDCA5, CDK12, CDK2, CDKL1, CDKN2AIP, CDX2, CEBPB, CELF1, CENPB, CENPQ, CFAP45, CFAP68, CGGBP1, CHAMP1, CHD2, CHD4, CHD8, CHTF8, CIITA, CIZ1, CLASRP, CLK2, CLOCK, CLSPN, CMTR1, CNDP2, COPS5, CPSF1, CPSF6, CREB1, CREBBP, CRKL, CRTC2, CRTC3, CSE1L, CSPG4, CSRNP1, CSTF1, CSTF2, CSTF2T, CSTF3, CTAG2, CTBP1, CTNNBL1, CTR9, CUEDC2, CUL2, CUL4B, CUTC, CWC27, CXXC1, CYB5R5, DAXX, DAZAP1, DBR1, DCAF11, DDB1, DDI2, DDX21, DDX55, DEF6, DEK, DENND2C, DIS3, DNAJB4, DNAJB6, DNAJC8, DOCK1, DOK7, DOT1L, DPF3, DPH6, DVL2, E4F1, EAF1, ECT2, EFCAB13, EFTUD2, EGR1, ELAC2, ELF3, ELK1, EP300, EPAS1, EPHA6, EPM2A, ERCC1, ERCC3, ERCC5, ERF, ESCO2, ESRP1, ESRP2, ETS1, ETS2, EWSR1, EXO1, EZHIP, FAHD1, FAM114A1, FAM131B, FAM133B, FAM193B, FAM217B, FAM222B, FAM50A, FAM50B, FANCI, FBXO32, FCHO1, FEM1C, FEN1, FIP1L1, FKBP4, FKBP5, FLII, FOSL2, FOXO3, FOXP1, FOXP2, FUBP1, FUS, FYRD1, FZD10, GABPA, GATAD1, GATAD2A, GATAD2B, GET3, GET4, GINS3, GLI1, GLIS2, GLRX2, GLYR1, GMEB1, GMEB2, GMIP, GMNN, GON4L, GORAB, GPKOW, GPS1, GRWD1, GTF2E1, GTF2E2, GTF2F1, GTF2H1, GTF2I, GTF3C5, H1-10, H3-3B, HDAC1, HDGF, HDGFL2, HEATR3, HECTD1, HEMGN, HEXIM1, HIF1A, HIRA, HIRIP3, HJURP, HLF, HLTF, HMG20B, HNF4G, HNRNPA0, HNRNPA1, HNRNPA2B1, HNRNPA3, HNRNPAB, HNRNPC, HNRNPD, HNRNPDL, HNRNPF, HNRNPH1, HNRNPH2, HNRNPK, HNRNPL, HNRNPM, HNRNPR, HNRNPU, HNRNPUL1, HNRNPUL2, HOXA9, HOXB13, HOXC9, HOXD1, HSPH1, HTATSF1, HUWE1, ID1, IDO1, IER2, ILF3, IMP3, ING3, INTS13, INTS9, IPMK, IRF2, IRF2BP2, IRF2BPL, IRF8, ITCH, IWS1, JADE2, JPH1, JUN, KAT2B, KDM3A, KDM3B, KDM5C, KHDRBS1, KHSRP, KIAA1143, KIF20A, KIF23, KIF2A, KIN, KLF3, KLHDC3, KLHL7, KLHL8, KNL1, KPNA1, KPNA2, KPNA4, KPNB1, KRR1, LCOR, LEO1, LMO2, LONP1, LOXL2, LRRC32, LRRC42, LSM2, LTV1, LYAR, LYSMD1, LYST, MAB21L2, MAEA, MAFK, MAGED2, MAN2C1, MAPK7, MASP1, MASTL, MAZ, MBD1, MBD2, MBD6, MBNL1, MCM2, MCM4, MCM5, MCM6, MCM7, MCMBP, MCTP2, MED10, MED6, MEF2D, METTL1, METTL17, MGLL, MGMT, MICAL3, MIDEAS, MIER1, MIER3, MINDY1, MINDY2, MIOS, MKI67, MLH1, MMS19, MNAT1, MNT, MORC3, MORC4, MORF4L2, MRE11, MSL1, MSRB1, MTA1, MTA2, MTF2, MYC, MYCL, MYO6, MYOD1, NAALADL2, NABP1, NABP2, NACC1, NAF1, NANS, NASP, NCBP2, NCOA1, NCOR1, NECAB1, NEDD8, NEIL2, NEIL3, NELFA, NELFE, NFIA, NFRKB, NFX1, NMRAL1, NMRK2, NOL4L, NOL6, NONO, NOP14, NOP58, NOSIP, NPAT, NPM1, NR1H2, NR1I2, NR2C2, NR3C1, NR6A1, NSA2, NSFL1C, NSMCE4A, NSUN5, NTMT1, NUB1, NUCLEOLIN, NUDT22, NUFIP1, OAZ3, OGG1, PALM, PAPOLG, PARP1, PAX3, PAX6, PAX8, PBRM1, PBX1, PCBD1, PCGF1, PCNA, PCNP, PDCL3, PDS5A, PDS5B, PDXK, PELP1, PES1, PFKFB2, PFKFB3, PGAM2, PHACTR3, PHAX, PHF12, PHF20, PHF23, PHF5A, PHOX2B, PIMREG, PIN1, PITX2, PKN2, PKNOX2, PLEKHA1, PLEKHA7, PLEKHG1, PM20D2, PMS2, POC5, POGK, POGZ, POLD2, POLH, POLK, POLN, POLR1A, POLR1F, POLR1G, POLR2I, POLR3C, POLR3D, POLR3E, POM121, POU2F2, POU2F3, POU3F1, POU3F3, PPARA, PPARG, PPHLN1, PPIL2, PPIL4, PPM1G, PPP1R10, PPP1R26, PPP1R8, PPP3CA, PPP4R2, PPP6R3, PPRC1, PRKDC, PRMT7, PROB1, PROX1, PRPF3, PRPF38A, PRPF8, PRR14, PSIP1, PSMA1, PSMB2, PSMB7, PSMC1, PSMD3, PSMD4, PSMD7, PSME3, PSMG1, PSPC1, PTMA, PTPA, PTPDC1, PUF60, PWWP2B, QRICH1, RABGGTA, RACGAP1, RAD17, RAD18, RAD21, RAD23A, RAD54L, RAI1, RALY, RALYL, RAN, RANBP3, RARB, RBBP4, RBBP7, RBFOX1, RBIS, RBL1, RBM12, RBM15, RBM15B, RBM18, RBM22, RBM24, RBM3, RBM48, RBM5, RBM7, RCOR1, RCOR3, RDH14, RECQL, RFC1, RFC4, RFWD3, RFX1, RFXANK, RHOXF1, RIMOC1, RNASEH2A, RNASEH2B, RNF168, RNF169, RNF2, RNF20, RNF208, RP9, RPA1, RPA2, RPL27, RPS6KA4, RPS6KA5, RRM2B, RRP1B, RRP36, RSF1, RSL24D1, RTCA, RUNX1, RUNX2, SAE1, SAFB, SAGE1, SALL4, SAP30BP, SCAF11, SCAF4, SCAF8, SCRIB, SEL1L3, SENP1, SERGEF, SET, SETD1B, SETD5, SF3A1, SF3B5, SFMBT1, SFPQ, SGO1, SGO2, SH3BP5, SH3RF2, SHOX, SIMC1, SIN3A, SKAP2, SKIC8, SLTM, SMARCA5, SMARCAD1, SMARCC1, SMARCC2, SMARCD2, SMARCD3, SMC1A, SMCR8, SMNDC1, SNAPC1, SNRNP70, SNRPC, SNW1, SOX12, SOX13, SOX15, SOX2, SOX3, SOX8, SOX9, SP1, SP2, SP4, SPATA13, SPEN, SPTY2D1, SREK1, SRRT, SRSF5, SRSF7, SSBP2, ST6GALNAC3, STAC3, STAG1, STAT1, STAT5A, STX6, SUGP1, SUGP2, SUMO3, SUPT5H, SURF2, TAF13, TAF15, TAF4, TAF8, TAF9, TAL1, TASOR, TASOR2, TBK1, TBPL1, TCEAL1, TCERG1, TCF3, TCF7, TCL1A, TDRD3, TEAD1, TEAD2, TERF2, TESK2, TFAP2A, TGIF2, TGOLN2, THAP8, THOC3, TJP3, TKT, TLX3, TMA16, TMEM92, TNFAIP8, TNIP2, TOE1, TOP2B, TOPBP1, TOX3, TP53, TP63, TRA2B, TRERF1, TRIM11, TRIM24, TRIM28, TRIM65, TRIM8, TRMT6, TSEN2, TSHZ3, TSNAX, TSPAN2, TUBD1, TXN, TXNRD3, U2AF1, U2AF2, UBA6, UBE2M, UBE2V1, UBN2, UBXN7, UHRF2, UPP1, USF1, USF2, VCP, VEZF1, VHL, VWA5A, WAC, WASHC4, WASHC5, WBP11, WDHD1, WDR26, WDR27, WDR3, WDR33, WDR55, WEE2, WIZ, WT1, XPC, XPO1, XPO5, XPOT, XRCC1, XRCC3, XRCC4, XRCC5, XRCC6, XRN2, ZBED8, ZBTB10, ZBTB11, ZBTB12, ZBTB20, ZBTB21, ZBTB25, ZBTB33, ZBTB35, ZBTB38, ZBTB7B, ZC3H4, ZCCHC8, ZFTRAF1, ZHX2, ZMYM3, ZNF207, ZNF22, ZNF281, ZNF300, ZNF317, ZNF326, ZNF335, ZNF34, ZNF394, ZNF423, ZNF432, ZNF444, ZNF500, ZNF512B, ZNF554, ZNF560, ZNF593, ZNF594, ZNF609, ZNF638, ZNF672, ZNF687, ZNF692, ZNF771, ZNF789, ZNF830, ZRANB2, ZSCAN26, ZWINT
Column: 41467_2022_32488_MOESM6_ESM.xlsx-S3A_Localization_GO_Markers-Unnamed_18
Caption: 2-to-5-fold (Fig. 1C). In contrast, influenza downregulates many MCS proteins by approximately 2-fold, and HCoV-OC4**3**  Supplementary Data 3

Genes (51): ADGRL1, AZU1, CACNB1, CACNB2, CACNB3, CACNB4, CACNG1, CACNG6, CALM2, CALM3, CASQ1, CASQ2, CASR, CBARP, CCL20, DEFB1, DHRS7C, DMTN, DRD2, DRD3, FKBP1B, GPR143, GRAMD2A, GRM5, HOMER1, HOMER2, HOMER3, JSRP1, KDR, LGALS3, LIME1, NPSR1, PLN, PRKACA, PRNP, PTGFR, PTPRC, PTPRJ, RYR2, SARAF, SELP, STAC, STAC2, STAC3, STIM2, THY1, TRDN, TRPM2, UBASH3B, VCAM1, WNK3
Column: 41467_2022_32488_MOESM6_ESM.xlsx-S3A_Localization_GO_Markers-Unnamed_21
Caption: 2-to-5-fold (Fig. 1C). In contrast, influenza downregulates many MCS proteins by approximately 2-fold, and HCoV-OC4**3**  Supplementary Data 3

Genes (324): AADAC, ABCA2, ABCA3, ABCA7, ABCB11, ABCD1, ABCD2, ABCG1, ABCG4, ABHD5, ABHD6, ACACB, ACADL, ACADVL, ACER1, ACSL3, ADGRF5, ADIPOQ, ADIPOR1, ADM, ADORA1, ADRA2A, AGAP2, AGT, AGTR1, AKR1C3, AKT1, AKT2, ALK, AMBRA1, ANGPTL3, ANGPTL8, APOA1, APOA2, APOA4, APOA5, APOB, APOBEC1, APOC1, APOC2, APOC3, APOD, APOE, APPL2, ARMC5, ARV1, ASAH1, ASXL3, ATP1A1, AVIL, AVP, AVPR1A, BBS4, BCL11B, BMP2, BMP5, BMP6, BRCA1, BSCL2, C1QTNF2, C3, CAPN2, CAV1, CCDC3, CCL19, CCL21, CCN1, CCR7, CD19, CD74, CD81, CDC42, CDK4, CEACAM1, CERS2, CES1, CGA, CHP1, CHRM5, CIDEA, CLCN2, CNEP1R1, CNR1, CPT1A, CREB1, CREBL2, CRTC3, CTDNEP1, CYP27B1, CYP7A1, DAB2, DAB2IP, DAGLB, DDX20, DGAT2, DGKQ, DGKZ, DHCR7, DHH, DISP3, DKK3, DKKL1, DNAJC15, DNAJC19, EDF1, EEF1A2, EGR1, EIF6, ELOVL5, ENPP7, EPHA8, EPHX2, ERFE, ERLIN1, ERLIN2, ETFBKMT, F2, FABP1, FABP3, FABP5, FAM3A, FBXW7, FGF1, FGF19, FGF2, FGF21, FGFR3, FGFR4, FGR, FITM2, FLT1, FLT3, FMC1, FMO5, FPR2, FSHB, GAL, GFI1, GHSR, GIP, GNB3, GOLM1, GPER1, GPLD1, GPS2, H6PD, HCAR1, HCAR2, HNF4A, HPGD, HSD17B13, HTR2A, HTR2B, HTR2C, ID2, IDH1, IFNG, IGF1R, IGFBP7, IL1A, IL1B, INS, INSIG1, INSIG2, IRS1, IRS2, KIT, LACTB, LAMTOR1, LDLR, LDLRAP1, LEP, LGALS12, LONP2, LPCAT1, LPCAT3, LPGAT1, LPIN1, LYN, MACROH2A1, MALRD1, MBOAT7, MBTPS1, MBTPS2, MFSD2A, MID1IP1, MLXIPL, MLYCD, MTLN, MTMR1, MTMR2, MTMR3, MTMR4, MTMR9, MTOR, NCOR1, NFKB1, NOD2, NPC2, NR0B1, NR1D1, NR1D2, NR1H2, NR1H3, NR1H4, NR4A3, NR5A1, OPA3, ORMDL1, ORMDL2, ORMDL3, P2RY12, PANK2, PCK1, PDE3B, PDGFA, PDGFB, PDGFRA, PDGFRB, PDK1, PDK2, PDK3, PDK4, PHB2, PIBF1, PIK3CG, PIK3IP1, PIK3R4, PIP4K2A, PIP4K2B, PIP4K2C, PLA2G3, PLA2G6, PLCG2, PLGLB1, PLGLB2, PLIN5, PLPP1, PNPLA2, POR, PPARA, PPARD, PPARG, PPARGC1A, PPP2R5A, PRKAA1, PRKAG2, PRKCD, PRKCE, PRKD1, PRMT3, PROX1, PSAP, PSAPL1, PTGS2, PTK2, PTK2B, RAB38, RARRES2, RDH10, REST, RGN, RNF213, RORA, RORC, RUBCN, RUBCNL, SAMD8, SCAP, SCARB1, SCT, SEC14L2, SERPINA12, SERPINA3, SF1, SIK1, SIRT1, SIRT3, SIRT4, SLC22A13, SLC27A1, SLC45A3, SNAI1, SNAI2, SNCA, SOD1, SORBS1, SORL1, SOX9, SPHK1, SPHK2, SRC, SREBF1, STAR, STARD4, STAT5B, STOML2, STUB1, TAFAZZIN, TBL1XR1, TEK, TGFB1, THRA, THRSP, TIPE3, TM6SF2, TNF, TREM2, TREX1, TRIB3, TSPO, TTC39B, TWIST1, TYSND1, UGT1A1, UGT1A8, VAV2, VAV3, WASHC1, WDTC1, WNT4, ZBTB20, ZFP69, ZMPSTE24
Column: 41467_2022_32488_MOESM6_ESM.xlsx-S3A_Localization_GO_Markers-Unnamed_23
Caption: 2-to-5-fold (Fig. 1C). In contrast, influenza downregulates many MCS proteins by approximately 2-fold, and HCoV-OC4**3**  Supplementary Data 3

Genes (934): AAAS, ABCA3, ABCB6, ABCC4, ABCD1, ABCD2, ABCD3, ABCD4, ABI3, ABLIM1, ABLIM3, ABRAXAS1, ABRAXAS2, ABT1, ACOT8, ACRBP, ACTA1, ACTC1, ACTG1, ACTL7A, ACTL9, ACTN2, ACTR2, ACTR3, ADAMTS16, ADCK1, ADPRH, ADPRHL1, AFG3L2, AHI1, AKAP4, ALMS1, ALPK1, AMBRA1, ANKRD1, ANLN, AP4M1, ARF4, ARFIP2, ARHGAP35, ARHGEF10, ARHGEF5, ARL13A, ARL13B, ARL3, ARL6, ARL8B, ARMC12, ARMC2, ARMC9, ASAP1, ASB2, ASPM, ATAT1, ATG101, ATG12, ATG13, ATG16L1, ATG16L2, ATG2A, ATG2B, ATG3, ATG4B, ATG4D, ATG5, ATG7, ATG9A, ATG9B, ATMIN, ATP13A2, ATP2A2, ATP6V0D1, ATP6V1D, ATXN10, ATXN2, ATXN2L, AUP1, AURKA, AURKB, AURKC, AVIL, B9D1, B9D2, BAG3, BAK1, BAX, BBIP1, BBOF1, BBS1, BBS10, BBS2, BBS4, BBS5, BBS7, BBS9, BCCIP, BECN1, BECN2, BICD1, BIN2, BMP10, BNIP3, BOP1, BRCA1, BRIX1, BSCL2, C10orf90, C1QBP, C2CD3, C9orf72, CAPN3, CASQ1, CAV3, CBLN1, CBY1, CC2D2A, CC2D2B, CCDC13, CCDC136, CCDC28B, CCDC39, CCDC40, CCDC57, CCDC61, CCDC63, CCDC66, CCDC69, CCDC78, CCDC88A, CCNB2, CCNO, CCP110, CCSAP, CD34, CDC14A, CDC14B, CDC14C, CDC20, CDK10, CDK2, CDK5RAP2, CDKL1, CDKL5, CDS1, CDS2, CELSR2, CENPA, CENPC, CENPE, CENPF, CENPH, CENPK, CENPN, CENPS, CENPT, CENPW, CENPX, CEP120, CEP126, CEP131, CEP135, CEP152, CEP162, CEP164, CEP19, CEP192, CEP20, CEP250, CEP290, CEP295, CEP295NL, CEP350, CEP41, CEP44, CEP63, CEP70, CEP72, CEP76, CEP83, CEP89, CEP97, CETN1, CETN2, CFAP100, CFAP157, CFAP161, CFAP184, CFAP20, CFAP206, CFAP221, CFAP263, CFAP298, CFAP410, CFAP43, CFAP44, CFAP46, CFAP47, CFAP52, CFAP53, CFAP54, CFAP58, CFAP65, CFAP69, CFAP70, CFAP73, CFAP74, CFAP91, CFAP97D1, CFL2, CFLAR, CHEK2, CHMP1A, CHMP2A, CHMP2B, CHMP3, CHMP4A, CHMP4B, CHMP4C, CHMP5, CHMP6, CHMP7, CIBAR1, CIBAR2, CILK1, CIRBP, CLASP1, CLASP2, CLCN4, CLN3, CNOT1, CNOT2, CNOT6, CNOT6L, CNOT7, CNTROB, CORO1A, CPAP, CPLANE1, CPLANE2, CROCC, CSDE1, CSF2, CSNK1D, CSRP1, CSRP2, CSRP3, CYLD, DAW1, DBNL, DCDC2, DCTN1, DCX, DDX28, DDX3X, DDX6, DEUP1, DHX29, DHX30, DHX37, DISC1, DLGAP5, DNAAF1, DNAAF10, DNAAF11, DNAAF19, DNAAF2, DNAAF3, DNAAF4, DNAAF5, DNAAF6, DNAAF8, DNAH1, DNAH17, DNAH2, DNAH5, DNAH7, DNAH8, DNAI1, DNAI2, DNAI3, DNAI4, DNAJB13, DNAL1, DRC1, DRC2, DRC4, DRC7, DRC9, DRG1, DTNBP1, DYNC1H1, DYNC2H1, DYNC2I1, DYNC2I2, DYNC2LI1, DYNLL1, DYNLL2, DYNLT2B, DZIP1, DZIP1L, E2F4, EDC3, EFL1, EHD1, EHD2, EHD3, EHD4, EHMT2, EIF2A, EIF2S1, EIF4ENIF1, EIF6, ELAPOR1, EMC6, EML3, ENTR1, ERAL1, EVI5L, EXOC4, EXOC5, EZR, FABP9, FAM149B1, FAM161A, FARP2, FASTKD2, FBF1, FBXO5, FEZ1, FEZ2, FHDC1, FHOD3, FITM1, FITM2, FLII, FLNA, FLNC, FNBP1L, FOXJ1, FSCN1, FSIP2, FUZ, G3BP1, G3BP2, GABARAP, GABARAPL1, GABARAPL2, GALNT11, GAP43, GBA1, GBF1, GDAP1, GDI2, GFY, GK2, GMNC, GOLGA2, GOLGA8B, GORAB, GORASP2, GPSM2, GRB7, GRID2, GSN, HACL1, HAP1, HAUS1, HAUS2, HAUS3, HAUS4, HAUS5, HAUS6, HAUS7, HAUS8, HCK, HDAC3, HDAC6, HGS, HNRNPU, HOATZ, HPS1, HPS4, HSPA1A, HSPA1B, HTT, HUWE1, HYDIN, HYLS1, IFT122, IFT140, IFT172, IFT20, IFT38, IFT43, IFT46, IFT52, IFT54, IFT56, IFT57, IFT74, IFT80, IFT81, IFT88, IL1RAP, IL5, INCENP, INO80, INTU, IQCB1, IQUB, IRGM, ITGB1, JHY, KASH5, KAT2A, KAT2B, KCNJ10, KCNQ1, KCTD17, KIAA0586, KIAA0753, KIF11, KIF15, KIF23, KIF24, KIF27, KIF2A, KIF3A, KIF3B, KIF4A, KIF4B, KIF9, KIFC1, KIFC2, KLC3, KLHL41, KNL1, KNTC1, KPNB1, KRT19, LAMA5, LCP1, LDAF1, LDB3, LIMD1, LIMK2, LMOD1, LMOD2, LMOD3, LOC102724159, LONP2, LRBA, LRFN4, LRGUK, LRRC49, LRRC4B, LRRK2, LRRTM2, LRSAM1, LSM14A, LSM3, LSM4, LZTS2, MACIR, MAK, MAP10, MAP1LC3A, MAP1LC3B, MAP1LC3B2, MAP1LC3C, MAP4, MAP9, MAPK15, MAPK9, MAPRE1, MAPRE2, MAPRE3, MAPT, MARK4, MAVS, MCIDAS, MDN1, MEF2A, MEIG1, MIGA1, MIGA2, MIS12, MISP, MKKS, MKS1, MLH1, MNS1, MOAP1, MPHOSPH9, MPV17L2, MRPL20, MRPL22, MRPS11, MRPS2, MRPS7, MRTO4, MSN, MTCH2, MTERF3, MTERF4, MTM1, MTMR3, MUL1, MVB12A, MYBL2, MYH11, MYH3, MYH6, MYL2, MYL9, MYLK3, MYO7A, MYOM2, MYOZ1, MYOZ2, MYPN, MZT1, NBDY, NCOR1, NDC80, NEB, NEBL, NECTIN2, NEK1, NEK2, NEK6, NEK7, NEURL1, NGRN, NIP7, NKX2-5, NLE1, NLGN1, NLGN2, NME5, NME8, NOCT, NOP2, NOP53, NOTCH1, NOTO, NPHP3, NPM1, NPTX1, NRAP, NRXN1, NRXN2, NSFL1C, NTNG2, NTRK3, NUDCD3, NUMA1, NUP62, NUPR1, OBSCN, OBSL1, OCRL, ODAD1, ODAD2, ODAD3, ODAD4, ODF2, ODF2L, OFD1, OGFOD1, OMA1, ONECUT1, ONECUT2, P2RX7, PAFAH1B1, PAN2, PAN3, PARL, PARVA, PATL1, PATL2, PCM1, PCNT, PDCD6IP, PDGFRA, PDGFRB, PEX1, PEX10, PEX11A, PEX11B, PEX11G, PEX12, PEX13, PEX14, PEX16, PEX19, PEX2, PEX26, PEX3, PEX5, PEX5L, PEX6, PEX7, PGM5, PHF23, PIBF1, PID1, PIK3C3, PIKFYVE, PINK1, PIP4K2A, PIP4K2B, PIP4K2C, PJVK, PKHD1, PLA2G3, PLA2G4C, PLA2G5, PLAAT3, PLD6, PLEC, PLK1, PLK2, PLK4, PLS1, POC1A, POC1B, POGZ, POLDIP2, PPAN, PPP1R35, PRC1, PRKAA1, PRKAA2, PRKAR1A, PRKDC, PRKN, PROX1, PRRC2C, PSEN1, PTEN, PTPDC1, PTPN23, PTPRD, PUM2, PWP2, RAB11A, RAB14, RAB17, RAB19, RAB1A, RAB1B, RAB20, RAB23, RAB32, RAB33B, RAB34, RAB35, RAB38, RAB39A, RAB3GAP1, RAB3GAP2, RAB3IP, RAB43, RAB5A, RAB7B, RAB8A, RAB8B, RABEP2, RABL2B, RACGAP1, RALB, RB1CC1, RBM14, RC3H1, RCC1, RDX, RFX2, RFX3, RFX4, RHOA, RILP, RILPL1, RILPL2, RNF213, RNF4, RNF5, RO60, RP1, RP1L1, RP2, RPF2, RPGR, RPGRIP1, RPGRIP1L, RPL10, RPL10L, RPL11, RPL23A, RPL24, RPL3, RPL38, RPL3L, RPL5, RPL6, RPLP0, RPS14, RPS15, RPS19, RPS23, RPS27, RPS27L, RPS28, RPS3, RPS5, RPSA, RRP7A, RRS1, RSPH1, RSPH4A, RSPH6A, RSPH9, RTTN, RUFY4, SAC3D1, SASS6, SAXO1, SAXO6, SBDS, SCFD1, SCLT1, SCP2, SDC1, SDC4, SDCBP, SDCCAG8, SEC16B, SEC22B, SENP6, SEPTIN2, SEPTIN6, SEPTIN7, SEPTIN9, SH3GLB1, SH3PXD2B, SHANK3, SIX4, SLITRK3, SMAD4, SMC1A, SMC3, SMCR8, SMIM22, SMURF1, SNAP29, SNF8, SNX10, SNX18, SNX30, SNX4, SNX7, SOX30, SPACA1, SPAG1, SPAG16, SPAG17, SPAG5, SPAG6, SPATA6, SPEF1, SPEF2, SPG11, SPICE1, SPINK2, SQLE, SRC, SRF, SRPX, SSX2IP, STAG1, STAG2, STAM, STAM2, STARD9, STIL, STING1, STK36, STOML2, STX12, STX18, STX7, STYXL1, SYNE2, SYNPO, SYNPO2, SYNPO2L, SYT7, TAPT1, TBC1D12, TBC1D14, TBC1D20, TBC1D21, TBC1D30, TBC1D32, TBC1D7, TBPL1, TCAP, TCHP, TCIRG1, TCTN1, TCTN2, TCTN3, TEKT1, TEKT2, TEKT3, TEKT4, TEKT5, TESK1, TFRC, THG1L, TIA1, TMEM107, TMEM135, TMEM138, TMEM17, TMEM175, TMEM216, TMEM231, TMEM237, TMEM250, TMEM39A, TMEM41B, TMEM67, TMEM80, TMF1, TMOD1, TMOD2, TMOD3, TMOD4, TNF, TNKS, TNNT1, TNNT2, TNNT3, TNP1, TOGARAM1, TOGARAM2, TP53INP1, TP53INP2, TPGS1, TPM1, TPR, TPX2, TRAF7, TRAPPC12, TRAPPC14, TRAPPC6A, TRAPPC8, TRIM37, TSG101, TTBK2, TTC12, TTC36, TTC39C, TTC8, TTLL1, TTLL3, TTLL8, TTN, TUBB, TUBB1, TUBB8, TUBGCP2, TUBGCP3, TUBGCP4, TUBGCP5, TUBGCP6, TXNDC15, UBAP2L, UBE2B, UBQLN1, UBQLN2, UBXN10, UBXN2A, UBXN2B, ULK1, ULK2, ULK3, UNC119B, USP30, VANGL2, VAT1, VCX, VIL1, VPS11, VPS25, VPS28, VPS36, VPS37A, VPS37B, VPS37C, VPS37D, VPS4A, VPS4B, VTA1, WASHC5, WBP2NL, WDPCP, WDR1, WDR11, WDR19, WDR35, WDR45, WDR45B, WDR62, WDR90, WEE2, WIPI1, WIPI2, WRAP73, WWTR1, XRCC5, YAP1, YTHDF1, YTHDF2, YTHDF3, ZDHHC12, ZDHHC6, ZFAND6, ZFYVE1, ZMYND10, ZNF207, ZPBP, ZPBP2
Column: 41467_2022_32488_MOESM6_ESM.xlsx-S3A_Localization_GO_Markers-Unnamed_25
Caption: 2-to-5-fold (Fig. 1C). In contrast, influenza downregulates many MCS proteins by approximately 2-fold, and HCoV-OC4**3**  Supplementary Data 3

Paper: PMC9366835 (part 1 of 5)
